Paper: PMC5011205
Source: Rummagene, which extracts columns of genes from supplementary tables. Genes are given as human symbols even where the study used another organism, and not in the table's order.

Column: MI2016-7697592.nxml--Unnamed_0
Caption: **Table 3**  Number of positive cells/mm2 expressing each TLR at glomerular level and at tubulointerstitial level or at both in class II, class III, and class IV lupus nephritisTLR3GTITLR7TLR8TTLR9
Genes (5): TBXT, TLR8, TLR3, TLR9, TLR7
